Paper: PMC1716187
Source: Rummagene, which extracts columns of genes from supplementary tables. Genes are given as human symbols even where the study used another organism, and not in the table's order.

Column: pmed.0030467.st003.xls-Sheet1-Unnamed_0
Caption: Accession numbers for genes related to cancer survival in **Table S3**  Detailed Information on Genes Related to Cancer Survival(32 KB XLS)  Click here for additional data file
Genes (121): SLC7A1, B4GALNT1, UBE2I, ETV6, CHERP, GATD3, SLC2A1, BCL2, NFATC3, FUCA1, SLC35B1, APC, ABCA2, HLTF, TIAL1, GPLD1, OLFM1, NID1, NR1H4, INHA, UBE3A, NNT, INSR, GTF2I, TMSB4X, CELF2, TMED9, SEMA3F, FBN2, CDH8, ABCC1, PLEC, RAD9A, DBH, SH3GL2, SELL, IRS1, FLT3, ZNF410, CCR2, SUPT4H1, MLLT10, ADAM17, TRA2A, CRABP1, PYGL, ISCU, UPK2, GNAT2, GM2A, UGP2, GLG1, SSR2, TFAM, CHRNA2, DSP, DPH1, ZNF154, CXCR2, SLC17A4, SAA4, MAPK10, PTGER3, TLK1, PCDHGA12, PFN2, ITSN1, LHCGR, DYRK1A, LY6D, RAE1, PKNOX1, NOTCH3, SMC1A, CBX3, CASP10, BNIP1, PIGC, VGLL1, ABI2, LARS2, CASP8, MOGS, PSEN1, SUMO1, HMGB2, RPS14, MAPK14, BLM, ITGB3, PIK3R1, LST1, MEF2C, RBPMS, RAB28, SUOX, IKZF1, DTNA, SON, BIK, PPOX, ARL4A, NTRK3, CDK13, SLC15A1, MAP4K1, STC1, GLI2, TOP3B, GOLGA1, PRKACA, HNRNPD, ARHGEF1, GGCX, RIF1, VARS2, GNRH1, PTPA, ENPP2, GABRA3, SNX1

Column: pmed.0030467.st002.xls-Sheet1-Unnamed_0
Caption: (QRT-PCR) analysis as described in a previous report [17]. Primers for the QRT-PCR analysis (**Table S2**)  Oligonucleotide Primers and Probes Used for RT-PCR Analysis(23 KB XLS)  Click here for additional data file
Genes (9): BLM, LST1, ABCC1, LARS2, CRABP1, SLC2A1, STC1, BCL2, TNFSF4
